Paper: PMC4054780
Source: Rummagene, which extracts columns of genes from supplementary tables. Genes are given as human symbols even where the study used another organism, and not in the table's order.

Column: gb-2014-15-2-r36-S7.xls-Amhara_PBS_Regions-Genes
Caption: false discovery rate (FDR; see Additional file 6 for a summary, and Additional file **7**)  Additional file 7Supplementary Dataset 1. Regions exceeding the 1% genome-wide FDR for the four tests of selection (Sπ, Sf, Fst, and PBS) and the final list of prioritized regions. In addition, it contains a list of nonsynonymous SNPs within the final regions, as well as SNPs in ENCODE and TRANSFAC transcription factor binding sites overlapping these regions. Provided as a separate Excel file with the tables as sheets. The file can be viewed with Microsoft Excel Viewer  Click here for file
Genes (27): ABCC12 ADAMTS3 AKAP4 ATP11C BCAS3 CDKL5 CHRDL1 CNR2 EPS8 FRMD4B FRYL GPM6A IL1RAPL1 ITSN2 KCTD16 L3MBTL4 MAN1C1 MID1 NHS PAK3 PPM1D SERTM2 SHROOM4 SLC4A4 TENM1 TRIM48 UFM1

Column: gb-2014-15-2-r36-S7.xls-Amhara_Spi_Regions-Genes
Genes (29): ADAM28 AFF2 AGAP1 CCDC102B CCDC146 CCDC178 CPXCR1 CUX2 DDX19B DLG2 DMD EDNRB GUCY2C HADH KCMF1 LRGUK MAP2K3 NPFFR2 PAK3 PLEKHG4B POF1B PREX1 PRIM2 RIMKLB SLC2A13 SVOP TLR5 UPRT ZNF510

Column: gb-2014-15-2-r36-S7.xls-Amhara_Sf_Regions-Genes
Genes (33): AFF2 AGAP1 BICC1 CCDC102B CCDC178 CFAP61 CUX2 DLG2 DMD FAM120C FBXL7 GUCY2C HFM1 IL1RAPL2 KCMF1 LHFPL1 LRIG3 MTA3 NPFFR2 PAK3 PIGG PLEKHG4B POF1B PPP1R2B PREX1 PRIM2 RIMKLB ROBO1 SGCD SLC2A13 SVOP WWC2 ZNF704

Column: gb-2014-15-2-r36-S7.xls-Oromos_Spi_Regions-Genes
Genes (37): ADGRG4 C1orf185 CDK5RAP2 CFAP47 CNTNAP3 DIPK2B DMTF1 DOCK3 DPP10 DTNA ELAPOR2 ETNK1 FBN1 FMR1NB GYPE HCN4 KLHL13 LRRC37A3 MAP2K3 NCAM2 NHSL2 NRXN3 OPHN1 OR13H1 PAQR5 PLD5 PRIM2 RNLS SPANXN1 SUZ12 TENM1 TYW1B UBE2W ULK2 VCX WDR89 ZBTB8B

Column: gb-2014-15-2-r36-S7.xls-Oromos_Sf_Regions-Genes
Genes (31): ADGRG4 APBA2 C1orf185 CDK5RAP2 CFAP47 CFAP61 CNTNAP3 DIPK2B DOCK3 DPP10 DTNA EEFSEC ELAPOR2 EPHA7 FBN1 FMR1NB GPR173 GYPE HDIP1 NCAM2 NHSL2 OPHN1 OR13H1 PRIM2 RNLS SEPTIN9 STARD8 TYW1B ULK2 ZBTB8B ZNF367

Column: gb-2014-15-2-r36-S7.xls-Summary-Genes
Genes (130): ABCC12 ADAM28 ADAMTS3 ADGRG4 AFF2 AGAP1 AKAP4 APBA2 ATP11C BCAS3 BICC1 BMP15 C1orf185 CBX6 CCDC102B CCDC146 CCDC178 CCSER1 CDK5RAP2 CDKL5 CFAP47 CFAP61 CHRDL1 CNR2 CNTNAP3 CPXCR1 CUX2 DIPK2B DLG2 DMD DMTF1 DOCK3 DPP10 DTNA EDNRB EEFSEC ELAPOR2 EPHA7 EPS8 ETNK1 FAM120C FAM222B FBN1 FBXL7 FMR1NB FRMD4B FRYL GLI3 GPM6A GPR173 GUCY2C GYPE HADH HCN4 HDIP1 HFM1 IFT57 IL1RAPL1 IL1RAPL2 INPP5A ITSN2 KCMF1 KCNT2 KCTD16 KLHL13 L3MBTL4 LANCL2 LHFPL1 LRCH1 LRGUK LRIG3 LRRC37A3 MAGI3 MAN1C1 MAP2K3 MID1 MTA3 NCAM2 NHS NHSL2 NPFFR2 NRXN3 OPHN1 OR13H1 PABPC1L2B PAK3 PAQR5 PLD5 PLEKHG4B POF1B PPM1D PREX1 PRIM2 PSMB2 PTPRT RIMKLB RNLS ROBO1 SCMH1 SEPTIN9 SERTM2 SHROOM4 SLC2A13 SLC4A4 SLC9A6 SNX24 SPANXN1 STARD7 STARD8 SUZ12 SVOP TENM1 TLR5 TMEM135 TNRC6B TRIM48 TRPS1 TYW1B UBE2W UFM1 ULK2 UPRT VCX WDPCP WDR89 WWC2 XXYLT1 ZBTB8B ZNF367 ZNF704
